Paper: PMC9614539
Gene lists read by software from the paper's tables and supplementary files (Rummagene). Names were converted to human gene symbols, whatever the organism studied; row order is not kept.

Column: 2021_279889_PAOLILLO_TABS1_SUPPL.xlsx-DNR-R_UP-genes
Genes (389): GPNMB, PDE4B, ABCC6, PRG2, SLFN5, SLC1A1, LST1, CLC, ADCY1, DOCK5, TMEM263, LYZ, SPATC1L, CCR1, EPX, MAP3K8, SYTL3, RASGRP4, HACD1, KCNJ15, ASGR2, SRGN, SIGLEC7, MOB3B, SAT1, IL22RA2, PRKAR2B, PECAM1, KLHL13, CAMK1, GRINA, IQSEC1, NOMO2, DAB2, TNFSF14, CYTIP, LIF, CNTNAP3, FGR, NOMO3, CD63, TMEM71, LGALS1, CLEC5A, SERPINF2, LTBP1, ASB2, H2BC5, CYSLTR2, NINL, CPEB2, DUSP1, SLC9A2, TP53I11, DSP, IKZF3, ABCB11, OLIG1, HEG1, APOL1, IER3, CSF2RB, GPR132, GATA6, PLCB1, ANXA2, ST18, SPECC1, HDC, ADAM23, H2BC21, CD82, DUSP4, MYLK4, STOX2, CDK6, PRKCE, CYP2B6, S100A6, TYROBP, BTBD19, NATD1, CST3, ACTL8, TP63, SELL, STXBP1, DOCK9, RETREG1, HSPA6, IFIT2, CLEC7A, SMAD6, PIK3R5, PTAFR, FRY, F3, PCSK6, CLIP2, GTF2IRD2, TMEM150A, ALOX5AP, HNMT, RASL10B, DLG3, MGAM, MYO3B, TMEM107, PPP1R3B, GAL, BTG2, CCL23, CARMIL1, RNASE3, EVI5L, TCN1, SPSB1, RNASE4, ABCA7, NCF2, BBOX1, H2AC6, KL, ARHGAP31, ACVR1, ANKRD31, F2R, UBXN10, TBXAS1, PTCH1, CCND1, NMT2, TGFA, IL5RA, CNTNAP3B, NCF1, EPAS1, CD52, GPSM1, LAMP5, NR4A3, KCNK6, POPDC3, PYROXD2, AKAP19, GAS7, ITGAX, ZMAT1, SCRT2, CYBB, C1RL, MIB2, TBX2, GATA1, NDE1, CLEC4D, PGCKA1, SERPINI1, ARRB1, OLIG2, KDELR3, DOCK10, CHPF, PTPRF, CAPG, XK, HABP4, LFNG, ERFE, CCNA1, LMNA, TLN2, CABLES1, NPTXR, TASL, MSRB2, NCF4, KRCC1, CCR5, CCL20, NOMO1, TIPE3, NKD1, HCK, CA2, TPM4, FCGR2B, TNFAIP2, ZC3H6, S100A8, SLAMF8, GAA, UACA, CD300C, MAP3K6, ERMN, NACC2, CCNJL, TMEM38A, MAMLD1, MNDA, ACTA2, ARK2C, SERPINA1, H1-2, SEC24D, ADGRE1, TIMP1, EMP1, HS6ST3, HOMER3, CXCL10, PAX2, SCG2, EBF4, BACH2, IL15RA, C3AR1, MCEMP1, DENND2B, AIM2, RTL5, DHRS9, TM6SF1, PPARG, LRG1, FOS, S100A4, CPA6, S100A9, TMSB4X, ENC1, CXCL8, BTBD2, GLIS3, IRF2BPL, FCRLB, UPP1, ELAPOR2, SIX5, CITED4, G6PD, NIBAN3, NTN1, FOXD1, GNG2, RCBTB2, CRYL1, SORCS2, ANPEP, ENTPD1, PRG3, ANXA1, GLUL, TMEM158, ATP8B4, FCGR2A, CCL2, DNAJC5B, HMOX1, NHSL2, TGM3, ARAP3, SSPN, GPRIN1, DRAM1, PLA2G2C, SLC6A8, MMP9, H2BC11, CEP20, CUEDC1, IRF7, MYO10, CLEC2B, PRSS12, ABCC1, CTSD, BMERB1, F5, CYTH4, MAML2, ERICH2, FN1, ITGB2, ZBTB46, FLOT1, KIF13A, FURIN, CYP4V2, SLC30A3, ALOX5, PTPN21, SERPINB2, BPI, HYDIN, TUBB2A, HES1, TRPS1, GBP2, CYP17A1, SHROOM1, FLNA, USP18, TBC1D16, FBP1, IL33R, CR1, CRIM1, SLC14A1, GREB1, UPK3A, FAM20C, MAGEH1, RHOBTB1, PIK3R6, PJA1, RNASE2, CARD10, RAB37, SUCNR1, KIFC3, ACOX2, ALDH1L1, MAPK8IP2, MYH11, SLC51A, MMP15, KLHL4, FERMT2, CHRNA6, RASGRP3, UST, SGK1, RIPOR2, MYBL1, HLA-B, GPR153, EML5, AGRN, CCDC92, TYMP, ZSWIM5, DPYD, ANXA3, RWDD2B, SPRY4, RCSD1, KCNE3, TST, HRH4, KRT8, SLC67A1, RBM20, H2BC12, MCC, BCL2A1, MARF1, CYB561, TPRG1, SORBS3, TIMP2, DAPK2, ACVR1C, ASB4, DPM3, IL17D, TRAT1, ZNF425, HEXB, LPAR5, HSPB1, CHI3L1, ATP8A1, NAALADL2, KATNAL2, TSPAN7, GPRC5C, NHSL3, TLR1, MMP2, CDCP1, UPB1, GGT5, MAST4, SDC2, C1orf226, PHLDA2, CGNL1

Column: 2021_279889_PAOLILLO_TABS1_SUPPL.xlsx-DNR-R_DOWN-genes
Genes (270): CCR7, ZNF260, GALNT14, ANKEF1, ZNF404, ZNF470, ZNF331, CNKSR1, FBXL20, TERT, KIF18B, MAGI1, KIAA0040, PCNX2, SLIT2, EPN2, MROH6, ERBB2, KLF9, ZNF776, IL23R, S100P, CYB5A, ZNF551, STYK1, ARL17B, KCNA6, ILDR2, COL2A1, KCNN4, OTUB2, RNFT2, IGSF9B, PKP2, MEGF6, NFATC2, PTPN14, SPAG16, SUZ12, AMY2B, RAB6B, ADA2, ZNF32, ENPP3, ZNF431, OXTR, CD163L1, ZNF417, CDK5R1, ZNF736, CD40, SIGLEC14, CCND2, FANCF, ZNF790, PCGF2, GNPTG, ZNF699, TMEM145, PEX5L, CXXC5, ZNF792, BICDL1, ARHGAP5, SH2D4A, RLIM, ZNF586, ZNF549, HPSE, MAP4K1, ARHGAP22, PLXNB2, ZNF708, RNF144A, TSPOAP1, CNTNAP1, CPT1A, ZNF530, FSTL5, SLA2, ZNF709, FRMD4B, RIMBP3, ZNF345, MAP2K6, WDR17, DNAAF19, TESPA1, ZNF568, DPF3, ZNF772, PELI2, LRRC37B, GHDC, GIMAP4, ACBD4, SH3RF3, ZNF577, ZNF430, CREB5, NIPA1, MAP3K14, ZNF850, HSPA2, PIGW, SLC40A1, KCNH8, ZNF814, HMGA2, MYO19, SMIM17, SYCP2, GCA, NEO1, PDZD7, IFI35, TAF7, ADRB1, WASF3, SPNS3, ZNF10, RPL27, LRRC43, GIMAP6, STAT5B, DRC10, MRPL45, ZNF485, TNNI3, RAB11FIP4, CWC25, CFAP210, P3H4, SLFN13, IGFBP4, PLCH1, ZNF649, IGFBP2, CEP70, HDHD3, GSDMB, CES3, FUT7, ROBO3, ATP6V0A1, DBF4B, ANO9, GGT7, AMDHD2, USP2, OAS1, ADD2, MAP3K12, SLC7A7, SLC22A16, LRFN3, PSMD5, MAPT, LPL, TPD52, ZNF765, CA11, STAT5A, IGF2BP2, NMS, GOLGA6L9, CMPK2, FGFBP3, RBM12B, IGLL1, ZNF823, STXBP5L, TCEA3, AKAP5, TGM1, TIGD7, LCA5, HOXB9, CTTNBP2NL, MARK1, INHBE, CHFR, RDM1, TCTN2, DPF1, LRIG3, MACROH2A2, ZFP14, CD2, SYNRG, PRAME, SEMA3F, MYRIP, MED24, TEX15, C17orf75, KANSL1, ARHGAP23, GDPD1, MTARC2, CSTF2T, ATAD5, GALNT8, ZNF583, ZFP30, ZNF273, NCALD, CGREF1, MS4A7, ZNF582, CD74, RPS6KA3, SH3BGRL2, APOBEC3H, FAM78B, ZNF614, IGFBPL1, CMTM8, FAAH2, RPLP0, MAP7, GLI1, BRCA1, ZNF559-ZNF177, RHBDD1, ZNF540, C12orf75, SELENOW, SPNS2, PGAP3, DNAAF3, MLLT6, KBTBD7, RIMS3, ABHD17C, TMBIM1, LIPN, TADA2A, ZNF714, PADI2, ZNF571, FUCA1, ZNF285, PTK7, WNK4, ZNF304, HAAO, PTGFRN, ADORA2B, XYLT1, ZNF599, PSMC3IP, COCH, ZNF875, HEXIM2, BMAL1, NKIRAS2, GJC1, ZNF83, NECTIN1, TREML2, NTSR1, STMN3, CD79A, ZNF669, RHOXF2, ENPP4, ZNF264, ST14, DIPK1B

Column: 2021_279889_PAOLILLO_TABS1_SUPPL.xlsx-ARA-R_UP-genes
Genes (247): TNFRSF11A, RTL8A, SOX7, TYROBP, CLC, MARK1, STAR, CKM, ZBTB16, TMEM74, DUSP1, F5, CCDC73, HESX1, SLC7A2, XKR9, PKIG, TP63, BHLHE41, CD163L1, PDE4B, CD82, CCRL2, ADRB2, KATNAL2, DENND2B, FRY, ADAM23, OLIG1, PLOD1, FBLN1, SIAE, TLR8, SLC28A3, NACC2, SGK1, ELAPOR2, RNF144A, OCEL1, FCGR1A, CCR5, RNASE3, BTBD2, CYTIP, EPDR1, CYB561, ENC1, TGFBR3, S100A6, MTMR11, CYBB, GRINA, KCNK6, PTPRJ, NFE2, NCS1, ZNF704, FCRLB, TRIM9, PGBD5, ETS1, DRAM1, HSPG2, LPL, CTSZ, CNTNAP3B, BACH2, TLN2, ANXA2, DSP, PLIN2, SCG2, LYZ, GFI1B, ST14, TNFAIP3, CCNA1, ZNF614, TCEA3, ALOX5AP, HDC, CITED4, FERMT2, PROCR, KANK2, TPBG, LTBP1, CCND1, LETM2, RHOXF2, SLC22A16, TPM4, DLX2, FOXN4, MMP7, FAM110B, FN1, SUCNR1, NKG7, EEPD1, VSIG10L, CD40, MACC1, HPGD, SELL, SPECC1, DOK2, ZNF396, MCTP2, CLEC2B, RASGRP3, PRLR, ME3, UBE2L6, CCNE2, IL5RA, PRRG4, TMEM52B, UST, IL12RB1, FBP1, DNAAF11, ACTA2, CCL23, IKZF3, S1PR3, LAIR2, CST3, OLIG2, SH2D2A, SACK1H, LGALS1, GPR132, STAT5A, STXBP5L, HEXB, NIPA1, EPX, SLC15A3, GGH, PECAM1, CTSV, TMOD1, CGNL1, KIF13A, FCGR2A, S100A10, PTCH1, CD300C, MAP3K8, PLAAT4, DAB2, TOP1MT, EPS8, CYTH4, ZNF675, GPR174, ARID5B, GMPR, COL9A2, RBKS, ANGPT1, PDGFRL, RAB39A, CRIP1, TBX2, ZNF285, TSPAN7, ENPP3, SIGLEC7, C19orf38, XK, ASB2, ADORA2B, SMIM3, CARMIL1, SPHK1, POPDC3, CD300LF, PTGER4, ANKRD6, TLR1, TPRG1, CDK6, ADGRE1, RAB31, RUBCNL, HRH4, MS4A6A, CCL5, STMN3, HGF, ACVR1, ATP6V0E2, NRCAM, GATA6, MYBL1, GRAP, HDGFL3, TNFRSF14, ST18, FYB1, BTNL9, NEXN, TMEM273, SH3BGRL2, ANXA1, DHRS9, CACNB1, STOX2, SLC1A1, TMEM71, CYSLTR2, SHISA7, ALOX5, TMEM200A, PELI2, ANPEP, CLEC4D, C3AR1, TBXAS1, KIRREL2, DOCK5, PAX5, KCNE3, ASB4, UROC1, ZP3, FAM20C, ITGAX, PLTP, KSR1, HSPA1L, CXCL10, MAGEH1, ENTPD1, TMEM225B, MAMLD1, EXPH5, GRIN2D, ZMYND12, HOMER3, SLC9A2, RAB37, ZNF470, EML5, APOL1

Column: 2021_279889_PAOLILLO_TABS1_SUPPL.xlsx-ARA-R_DOWN-genes
Genes (128): BMPR2, TBC1D16, TIGD1, FSTL5, TRIM58, DIPK1B, STS, RASGRF1, TMCC2, IL11RA, CHN1, MAP2K6, SESN3, HOXC4, BICDL1, ATP8A1, TAF7, PTGFRN, INPP4B, HOXB9, ANKEF1, H1-10, ABCC2, OPHN1, PXN, IGFBPL1, HIP1R, CC2D2A, CTSG, OBSL1, ASS1, IFI16, RHOBTB1, ZBTB18, MYO10, B4GALNT1, TNFRSF12A, PRTN3, APBA2, NIBAN2, PLCH1, ZNF430, KLHL13, USP2, ACTL8, USP27X, RGMB, ZNF772, TBC1D8, ATF5, SPNS3, HS6ST3, ZNF814, PTMS, LEPR, CTSO, GIMAP6, PLCB1, FRMD4B, UNC5C, LILRA2, STC2, AK1, S100P, SHTN1, PLEKHG3, MEGF6, CSTF2T, ZNF32, RUNX3, LRRC18, MB21D2, HOXC9, NLGN3, NLRP12, GUCY1A2, FRMD3, ZNF678, TESPA1, EPN2, SH3RF3, EPB41L4B, LYST, DPF3, ZNF669, CXXC4, TMEM92, GALNT3, ZNF431, ARHGAP31, GIMAP4, NOL4L, FBN1, PUDP, ZNF264, CHI3L1, GALNT8, ZNF618, HOXD8, CELSR1, CMTM8, IL6R, PJA1, IGFBP2, CAMSAP2, ADGRB1, IL20RB, ZNF462, ADAMTS5, PTK7, NFAM1, IFITM3, RRM2, NECTIN1, SPRY4, CRIM1, ANKH, ITGA2, FYN, H2BC17, FPR2, ADGRL1, UNC5B, SPP1, RABL2A, ZNF736, GPAT3, TRIM2

Column: 2021_279889_PAOLILLO_TABS4_SUPPL.xlsx-Feuil1-gene_Name
Genes (47): UBLCP1, CD55, N4BP2L1, SLC30A6, SLC25A32, CD58, PAN3, ABCD3, GTF2A2, FUCA1, SLC30A5, SP100, CYRIB, ZMYM5, SLC25A44, STK17B, YAF2, CYTH1, LUC7L2, SENP6, SRSF3, HPRT1, MEMO1, CHD2, XIAP, CDK17, NAMPT, SIRPA, CDC23, RIT1, ELOC, ITGA4, MSI2, TXNL4A, DCAF8, FUBP1, CDK6, MORF4L2, N4BP1, VAMP7, TRAFD1, MRPL30, TRIOBP, SERPINA1, WDFY2, AHR, ACIN1
